Source: Rummagene, which extracts columns of genes from supplementary tables. Genes are given as human symbols even where the study used another organism, and not in the table's order.

Genes (29): INS PTK2B PTGS2 CASP3 BCL2L1 AKT1 TNF PPARA TLR4 CSNK2A1 IL6 ICAM1 VEGFA PLA2G2A LCN2 PIK3CG PPP3CA EGF HK1 ATP1A1 PPARG MAPK1 HSPA2 PTGS1 PPP3R1 CSNK2B PRKCA TRPV1 CYP2C9
Column: ijms-24-05313.nxml--Targets
Caption: median value of “degree” was 6. Thirty-two nodes were selected as the hub genes (**Table 1**)  The key targets screened from the network analysisPRKCAAKT1PIK3CGCSNK2A1CSNK2BHSPA2PTGS1MAPK1HK1TNFPTK2BINSPPARGIL1βIL6PPP3R1PPP3CAATP1A1BCL2L1NFκBIAPPARAPTGS2CASP3TLR4VEGFALCN2PLA2G2AEGFCYP2C9TRPV1ICAM1

Paper: PMC10048972
